Paper: PMC4889588
Gene lists read by software from the paper's tables and supplementary files (Rummagene). Names were converted to human gene symbols, whatever the organism studied; row order is not kept.

Column: fonc-06-00132.nxml--Gene
Caption: MAP kinase (MAPK) ERK, and of transcription factor complexes, such as MYC/MAX or JUN/FOS (AP-**1**)  Activated and suppressed MYC target genes associated with cell transformationAP4BMP7CCNB1CCND2CCNE1CDC25ACDK4CDT1E2F1GATA-4HMG-I/YHSP90AJAG2JPO1LDH-AMCL1MMTNMTA1MT-MC1NPMODCOPNPIN1PMTAPRDX3PRMT5RCLTFRC1TmpWS5p32lnc H19BASP1FER-HNDRG1PRDM11OnzinTHBS1TXNIPMycLo4-6
Genes (27): BASP1, BMP7, CCNB1, CCND2, CCNE1, CDC25A, CDCA7, CDK4, CDT1, DNPH1, E2F1, HSP90AA1, JAG2, LDHA, MCL1, MTA1, NDRG1, NDUFAF2, NPM1, PIN1, PRDM11, PRDX3, PRMT5, REPIN1, SPP1, THBS1, TXNIP
